Paper: PMC8710976
Source: Rummagene, which extracts columns of genes from supplementary tables. Genes are given as human symbols even where the study used another organism, and not in the table's order.

Column: ijgm-14-10185.nxml--Gene_Symbol
Caption: best probe set”, and the probe ID required for each gene is shown in **Table 1**  Top Ten Hub Genes with Higher Degree of ConnectivityCCNB2CDC20AURKATOP2AMELKNCAPGKIF20AUBE2CPRC1ASPM
Genes (10): PRC1 TOP2A ASPM CDC20 CCNB2 KIF20A MELK UBE2C NCAPG AURKA
